Gene lists read by software from the paper's tables and supplementary files (Rummagene). Names were converted to human gene symbols, whatever the organism studied; row order is not kept.

Genes (10): AKR1C1 AKR1C2 AKR1C3 CCDC69 FTL GFPT2 IFIT2 PKP3 TGFBI TWF1
Column: nutrients-11-00624.nxml--Gene
Caption: of the 12 selected genes are described by difference and log2 fold change in **Table 1**  Differentially expressed genes (DEGs) in MDA-MB-231/IR cells related to cancer resistance. DEGs are expressed in differences, fold changes (log2), with their functionsAKR1C1FTLMKLG3BPGFPT2TGFBIAKR1C3CCDC69AKR1C2TWF1PKP3IFIT2

Paper: PMC6471144
